Source: Rummagene, which extracts columns of genes from supplementary tables. Genes are given as human symbols even where the study used another organism, and not in the table's order.

Genes (23): CCL2, CCR7, CD19, CD1C, CD3D, CD3E, CD86, CD8B, HLA-DPB1, HLA-DQB1, HLA-DRA, IL10, IRF5, ITGAM, ITGAX, KIR2DL3, KIR2DL4, KIR2DS4, KIR3DL1, KIR3DL2, MS4A4A, STIM1, VSIG4
Column: 41598_2025_Article_8297.nxml-Table_2-Description

Genes (17): CD4, CTLA4, CXCL13, CXCR3, CXCR6, GZMA, GZMB, GZMK, HAVCR2, IFNG, IL2RA, IL7R, LAG3, PDCD1, SELL, TIGIT, TNFRSF9
Column: 41598_2025_Article_8297.nxml-Table_3-Description

Paper: PMC12217126
